Paper: PMC544853
Gene lists read by software from the paper's tables and supplementary files (Rummagene). Names were converted to human gene symbols, whatever the organism studied; row order is not kept.

Column: 1472-6750-4-32.nxml--Protein
Caption: The 30 proteins chosen for this expression study are listed in Table **1**  Proteins for expression study with selected featuresCASP2CCND2CD44CDK2CDK4CDKN1BCDKN2AEfna1Efnb2EGFREpha2Ephb2Fli1FOSGATA2GFPGRB2HRASJUNMADMAXMdm2MMP1RAF1Trp53
Genes (17): RAF1, GRB2, CDKN1B, CD44, CDK4, JUN, GATA2, MAX, FLII, CDKN2A, CCND2, CASP2, EGFR, MMP1, CDK2, HRAS, FOS
